Source: Rummagene, which extracts columns of genes from supplementary tables. Genes are given as human symbols even where the study used another organism, and not in the table's order.

Genes (5): NCF2, HLA-C, HLA-DQA1, TNFAIP3, STAT4
Column: 12672_2025_3046_MOESM2_ESM.xlsx-Table_S1-Unnamed_12

Genes (121): IFIT1, TOR1B, LGALS3BP, APOL6, MX2, ISG15, FBXO6, EPSTI1, MOV10, IFIT3, GBP1, SAMD9L, IFI16, TTC21A, USP18, BATF2, SP110, GALM, NEXN, HERC6, IFI27, MYD88, NUB1, MEF2D, REC8, IFI35, TAP2, HERC5, STAT1, PARP14, ZCCHC2, TENT5A, IFI44L, LAP3, OAS2, TRIM21, JUP, MT2A, LYSMD2, ISG20, RSAD2, TRIM5, PARP10, TNFSF13B, TRIM22, IRF9, DRAP1, OTOF, SPTLC2, NT5C3A, SHFL, UBQLNL, HELZ2, DDX60, MARCKS, LY6E, MT1A, DYNLT1, RTP4, PATL1, EIF2AK2, TAP1, IFIH1, TNFSF10, TIMM10, MAD2L1BP, OAS3, SIGLEC1, MX1, DDX60L, ZNF684, NCOA7, PLSCR1, PARP9, HESX1, NAGK, SERPING1, ZNFX1, BST2, CMPK2, IFITM1, CSRNP1, CCR1, LGALS9, XAF1, TRAFD1, SAMD9, UBE2L6, CMTR1, IFI6, SCO2, DTX3L, TMEM62, IFIT5, SHISA5, ZBP1, PHF11, GBP2, OASL, ACOT9, TRIM38, SCARB2, CHMP5, HSH2D, CYSLTR1, SPATS2L, LMO2, CEACAM1, HES4, IL1RN, STAT2, LGALS9B, IFI44, TXNDC12, GADD45B, RIGI, PARP12, TMEM123, IFIT2, DHX58, TDRD7
Column: 12672_2025_3046_MOESM2_ESM.xlsx-Table_S4-Unnamed_1

Genes (48): TRIM38, MAD2L1BP, STAT2, PHF11, PARP12, SPATS2L, ZCCHC2, NT5C3A, CHMP5, MEF2D, NUB1, ACOT9, LAP3, SHFL, MOV10, IL1RN, IRF9, FBXO6, IFI35, HES4, TOR1B, ZNF684, HSH2D, JUP, CMTR1, PARP10, NAGK, TXNDC12, LGALS3BP, TTC21A, TRAFD1, LMO2, MT1A, LY6E, TRIM5, ISG20, TDRD7, TNFSF10, TMEM62, SHISA5, DHX58, MT2A, HESX1, CEACAM1, MARCKS, UBQLNL, CYSLTR1, LYSMD2
Column: 12672_2025_3046_MOESM2_ESM.xlsx-Table_S4-Unnamed_2

Genes (17): NAGK, TRIM5, FBXO6, PARP10, IFI35, TRIM38, DHX58, ISG20, LY6E, UBQLNL, TOR1B, NUB1, PHF11, TXNDC12, MT2A, JUP, LAP3
Column: 12672_2025_3046_MOESM2_ESM.xlsx-Table_S4-Unnamed_3; 12672_2025_3046_MOESM2_ESM.xlsx-Table_S6-Complete_results_of_SMR_analysis; 12672_2025_3046_MOESM2_ESM.xlsx-Table_S6-Unnamed_2

Paper: PMC12214091
